Gene lists read by software from the paper's tables and supplementary files (Rummagene). Names were converted to human gene symbols, whatever the organism studied; row order is not kept.

Genes (16): CD40 TNFSF18 FASLG TNFRSF1A TNFRSF14 LTA TNFRSF11A TNFRSF9 TNFRSF10D TNFRSF6B CD70 TNFRSF8 TNFRSF13B TNFSF4 TNFSF15 LTBR
Column: JEM_20240806.nxml-Table_2-Mapped_TNF_gene_s

Paper: PMC11413425
